Gene lists read by software from the paper's tables and supplementary files (Rummagene). Names were converted to human gene symbols, whatever the organism studied; row order is not kept.

Genes (6): KIFC2, NPTXR, OLFM2, PCYOX1L, SMARCD3, TM7SF2
Column: supp_gkv1530_nar-03272-v-2015-File014.xlsx-All_downregulated_genes_18qNE-gene_name
Caption: SUPPLEMENTARY DATA

Genes (17): ARHGAP42, CAMK2D, DSC3, EFNB2, HAS3, MAP4K5, NETO2, PDE2A, PODXL2, SEMA3A, SLC2A1, SLCO1B3, TGFA, TGFBR2, TSPAN14, WNT7B, WNT9A
Column: supp_gkv1530_nar-03272-v-2015-File014.xlsx-All_upregulated_genes_18qNE-gene_name
Caption: SUPPLEMENTARY DATA

Genes (11): ACSL5, CYP24A1, DDIT4, DSC3, EHF, HAS3, KRT6A, NDRG1, PRKD3, SPTBN2, TACSTD2
Column: supp_gkv1530_nar-03272-v-2015-File014.xlsx-All_upregulated_genes_18qE-chr_1
Caption: SUPPLEMENTARY DATA

Genes (264): AARS1, ACOT2, ACSS1, ACTA2, ADAP1, ADISSP, ADRA2C, AKR7A2, ALKBH2, ALX4, APRT, ARC, ARHGAP22, ARHGDIG, ARMC5, ARMCX3, ARRDC4, ASB13, ATF7IP2, AXIN1, B4GALNT4, BARHL2, BAX, BBC3, BBS2, BCKDK, BEX1, BMP6, BMP7, BNIP3, BTG2, CALCB, CBS, CCDC85B, CCND1, CDIP1, CDR2, CDX2, CEBPD, CERS1, CFAP20, CFDP1, CHCHD10, CHST7, CIAPIN1, CLMB, CMBL, CNRIP1, COQ9, COTL1, COX4I1, CPNE1, CPPED1, CTXN1, CYBA, DBNDD1, DCTPP1, DCXR, DDB2, DDIT4, DDX28, DEPTOR, DNAJA3, DNPH1, DNTTIP1, DUS2, DUSP5, E4F1, EARS2, ECI1, EDA2R, ELOB, EMC8, ENDOG, ENHO, ENKD1, ENPP2, EXOSC6, FAM20C, FAM216A, FAM234A, FBN1, FBXL16, FBXL6, FDXR, FGFR3, FLYWCH1, FLYWCH2, GABARAPL2, GABRB3, GAS6, GCSH, GINS2, GK, GLB1L2, GPM6B, GPT2, GTF2H5, H1-4, H3C10, HBQ1, HES4, HIRIP3, HK2, HMGA1, HMOX2, ID1, ID3, IER5L, IRX3, JAG2, KATNB1, KCNG1, KCTD5, KHDRBS3, KIF26A, KLF15, LRATD1, LUC7L, MACROD1, MAOA, MAP1LC3B, MAPK12, MATK, MCRIP2, MDGA1, MESP1, METRN, METTL26, METTL9, MIMS2, MLST8, MPG, MPHOSPH6, MRPL28, MRPS26, MRPS34, MVD, MYC, NAE1, NALF2, NDRG1, NDUFAB1, NDUFB10, NEFL, NELL2, NETO2, NIP7, NME3, NME4, NOB1, NPPC, NPRL3, NPTX1, NPTX2, NSDHL, NSMCE1, NTHL1, NUBP2, NUTF2, OGFOD1, OLIG1, OXLD1, PALD1, PAQR4, PARN, PBDC1, PDF, PDIA2, PFDN4, PGAP4, PGP, PHLDA3, PIGQ, PKP3, PLCG2, PNMA2, PNPLA4, PODXL2, POLR3K, POU3F3, PPDPF, PRMT7, PSMD5, PUDP, PYCR1, PYCR3, QPRT, RAC3, RBBP7, RBM38, RFTN1, RGS16, RHBDL1, RHOT2, RHPN1, RMI2, RNPS1, RPL13, RPP25, RPRML, RPS15A, RPS2, RPS21, RPS27L, RPUSD1, SCAND1, SCD5, SDC1, SLC33A2, SLC7A5, SLCO4A1, SNRNP25, SNX22, SOX11, SOX18, SPATA2L, SPON1, SQLE, STMN3, STUB1, SULT1A1, SYDE1, TBL3, TBX1, TCEA2, TELO2, TERF2IP, TERT, THAP11, THEM6, THOC6, TMEM132E, TMEM186, TMEM47, TMEM74B, TNFRSF10D, TRAP1, TRIB1, TSPAN7, TSPYL2, TUBA1A, TUFM, UBALD1, UBE2C, UBE2I, UNKL, UQCC4, UQCRC2, VKORC1, VPS4A, WDR59, WWOX, YDJC, ZFP82, ZFPM1, ZIK1, ZNF276, ZNF334, ZNF598, ZNF599, ZNF700, ZNF771, ZNF793
Column: supp_gkv1530_nar-03272-v-2015-File014.xlsx-All_downregulated_genes_HEK_E7-gene_name
Caption: SUPPLEMENTARY DATA

Genes (157): ADAMTS16, AHR, AIFM2, AMPH, ANKRD1, ANLN, ANXA2, ANXA3, APOBEC3B, APOE, ARHGEF40, ARHGEF5, ATP1B1, BIK, BMPR2, BOK, BST2, C1QTNF1, C1RL, CACNA2D1, CAV1, CCN1, CCN2, CD44, CDC42BPG, CDKN2B, CHRNB1, CLIP3, CNTNAP2, COL1A1, COL4A1, COL4A4, COL5A1, COL6A2, COL7A1, CR2, CRABP2, CSDC2, CSRNP1, CXCL12, CYP1B1, CYP2S1, DCAF10, DLG4, DMBX1, DNAJC22, DPP7, DTX3L, EDIL3, EFNB2, EGFR, ENO2, EPCAM, F2RL1, FBLN5, FLNC, FN1, FOSL2, FOXQ1, FXYD5, G0S2, GAD1, GBGT1, GFRA3, GPR50, GPRC5A, GRB7, HIPK2, HLA-DQB1, HOXD10, HOXD11, IER3, IFI6, IFIT1, IFIT2, IFIT3, IFITM1, IGF2BP3, IL6R, INA, IRS1, ITGA3, ITGA7, ITGAV, ITPKB, KDF1, KLC3, KLHL14, KMT2E, LAMB3, LAMC2, LBH, LDLRAD4, LGALS1, LGALS8, LMO7, LRRN1, LYPD1, MDFIC, MEIS3, MRC2, MSC, MYOF, NDOR1, NEFM, NMI, NPNT, NPY, NXPH4, OLFM2, OSMR, PALM3, PARP12, PARP14, PGCKA1, PLAAT3, PLEK2, PMEPA1, PPP1R13L, PRAME, PTGER2, PTPRD, QPCT, RBM47, RBP7, RIGI, RUNX1, SAMD9, SCIN, SEMA3C, SERPINE2, SFN, SH2D4A, SHISA2, SHISA4, SKIL, SLC2A3, SMAD7, SPACA6, SPAG6, STAT1, SYT11, TESK1, TFPI2, TGFB1, TMEM200C, TNFRSF12A, TRIM56, TUFT1, UAP1L1, UPP1, VGLL3, WFDC2, WWC3, ZDHHC21, ZNF503, ZNF532
Column: supp_gkv1530_nar-03272-v-2015-File014.xlsx-All_upregulated_genes_HEK_E7-gene_name
Caption: SUPPLEMENTARY DATA

Paper: PMC4872074 (part 2 of 2)
